Source: Rummagene, which extracts columns of genes from supplementary tables. Genes are given as human symbols even where the study used another organism, and not in the table's order.

Genes (9): BLM, BRIP1, DDX11, DHX9, DNA2, ERCC2, PIF1, RTEL1, WRN
Column: genes-10-00095.nxml--Name
Caption: pathways and, to date, no helicase solely dedicated to G4 unwinding has been identified (**Table 1**)  Summary of the G4 processing helicases discussed in this reviewPIF1DNA2FANCJDDX11RTEL1XPDWRNBLMDHX9RHAU/DHX36

Paper: PMC6409989
